Paper: PMC4565824
Source: Rummagene, which extracts columns of genes from supplementary tables. Genes are given as human symbols even where the study used another organism, and not in the table's order.

Column: jvms-77-985.nxml--Antigen
Caption: The primary antibodies used and a description of the working solutions are listed in **Table 1**  Primary antibodies used to identify peripheral blood leukocytesCD3CD4CD8CD14CD21CD335
Genes (5): CD14, CD4, CD8A, CR2, NCR1
